Paper: PMC3125164
Gene lists read by software from the paper's tables and supplementary files (Rummagene). Names were converted to human gene symbols, whatever the organism studied; row order is not kept.

Column: pone.0020735.s001.docx-0-Associated_h1s
Caption: motifs aligned on viral protein sequence with high information content and significant p value (**Table S1**)  (DOCX)  Click here for additional data file
Genes (17): PAK2 AP2B1 AP1M1 MAP3K5 TP53 CALM1 HCK VAV1 RACK1 ARF1 RAF1 HLA-A CD4 MAPK1 FYN LCK GNAO1
